Source: Rummagene, which extracts columns of genes from supplementary tables. Genes are given as human symbols even where the study used another organism, and not in the table's order.

Genes (10): CD38, CD80, CD9, SPN, CR2, CD19, CD44, CD86, FCER2, CD5
Column: v1.xml-Table_1-Phenotypic_properties

Paper: PMC4429725
